Gene lists read by software from the paper's tables and supplementary files (Rummagene). Names were converted to human gene symbols, whatever the organism studied; row order is not kept.

Genes (27): ALPL, ANPEP, BOC, CD38, CDH2, CNDP1, CRP, CTSO, FHL3, GSTA1, IDUA, IGFBP1, LAIR2, LILRA5, MANF, MFAP5, MSR1, MYH10, NRP2, OLFM1, PDK1, PON1, PTX3, RBP4, SERPINF1, STAT3, UMOD
Column: ijms-26-08522.nxml-Table_2-Biomarker

Paper: PMC12429325
